Gene lists read by software from the paper's tables and supplementary files (Rummagene). Names were converted to human gene symbols, whatever the organism studied; row order is not kept.

Genes (403): KRT12, TXN, DST, PFN4, GAPDH, CRYGC, PGK1, TRAF5, SBSN, AHNAK, WDR90, HSPA5, RPSA2, YWHAZ, PSMB3, CAMP, ODF1, DSC3, KRT3, MYO9A, HSP90AB1, TTBK1, IDH1, F13A1, COMP, DMBT1, LYZ, KRT15, TGM3, KRT23, CHST9, SERPINB3, EPHB3, C1S, SERPINC1, CRYGS, S100A8, A2M, ZSWIM9, KRT79, KRT4, C18orf63, DSP, RPS7, APOC2, KAT2B, HTRA1, DUSP23, ZG16B, ANXA5, APOM, USP7, KRT16, LOC102724971, CFH, CFHR5, C4BPA, CRYAB, ARHGDIA, C1R, KRT5, SERPIND1, PURA, DOCK5, ITIH2, APOE, GALNT5, CASP14, CFB, ANXA1, MAT2A, KRT71, F2, C4BPB, BDP1, CFHR2, HSPB1, YWHAQ, HPR, TIGD7, PSMB1, CFHR3, KRT6B, C5, APOA4, COL6A1, SHBG, H1-4, APOH, DCD, PSMA3, AGR2, LY6D, KRT75, HRG, APOF, ENO1, ANKRD13A, KRT78, MYH1, ACTBL2, A2ML1, CCDC91, C1QB, RACK1, LNX2, IDH2, CFL1, S100A9, COL3A1, GRIP1, CFHR1, LUM, C8A, FLG, HBA1, ST3GAL6, PKP1, TSC1, AARS1, TTR, SSH1, KRT17, RAB24, CFI, TUBB4B, S100A6, EIF4A1, HEXB, ACTA1, P4HB, LRIG1, ALDH9A1, KLK7, HBB, CIP2A, LEFTY2, CPN1, MYH11, CDSN, TPI1, IGLL1, VCL, AZGP1, COQ5, KRT31, IDE, H2AC4, IRAK4, HAL, SERPING1, KRT19, LAMC1, ARG1, CCT2, AMD1, ACTN4, S100A7, TCHHL1, KRT20, AMBP, CD5L, CRISP3, CTSG, AGT, CRYBB2, H2BC12, DEFA1, GGCT, MYH9, SERPINF2, NCCRP1, APOC3, CAT, KDM1B, SIN3B, RPL31, TUBB, EZR, ALB, KRT13, APOD, IFI44, SLC7A11, PRDX2, KRT14, AHSG, LGALS7, AFM, ADAR, SERPINB12, ACTG1, MYL6, SAMD9L, PLG, DSG1, KPRP, C8B, POF1B, KRT7, DNAH14, KLK10, H4C1, TKT, PDZK1IP1, DSC1, HRNR, HBG1, ELANE, FN1, S100A14, PKM, TGM4, APOA1, PON1, SERPINA1, ATP5F1B, ITIH4, DAAM1, C2, TF, COL1A1, VTN, H3C1, KRT6C, HP, CPN2, CPA4, ALDH1L1, C4A, GALNT9, PPIA, C6, GM2A, APOC4, KRT24, SERPINA3, UBB, CST6, C8G, PEBP1, TYMP, KRT77, CALM1, TGFBI, LMNA, ACTB, SPP2, GGH, LAMP2, PRTN3, HSPA8, PURB, KRT80, GLRX, SPAG6, CADPS, HPX, C1QC, LCN1, ATAD2, PFN1, EEF2, APOB, SAA4, FABP5, ORM1, MTO1, CRTAC1, CRYAA, LCP1, S100A11, SPRR2D, PRG4, B2M, EEF1A1, PGAM2, C9, ABHD12B, VSIG4, C3, GSN, ORM2, CFP, LRG1, SOD1, CARD9, PLTP, IKBKE, SERPINB4, CSTA, GSDMA, GPX3, APOC1, RAB15, PNPLA8, KLKB1, TPM1, PLBD1, PGLYRP2, CALML3, C1QA, KNG1, A1BG, ERCC2, RPS16, FGG, PROS1, HABP2, FGB, SMC3, ABCB1, KRT6A, KPLCE, CP, KLK11, SERPINB8, FLNA, ALOX12B, KRT8, RBBP9, TTLL12, SERPINB7, ZNF284, USP17L3, SDR9C7, MPO, SERPINA4, RAN, GFM2, CLCN6, CALML5, RBP4, ANK1, BLMH, TPM3, APCS, GNB1, PRR4, APOL1, LTF, RYR2, ANKRD11, FLG2, CS, JUP, LRRK1, CCDC125, S100A7A, YWHAE, ASPRV1, TGM1, LDHB, S100A16, GC, FCGBP, C4B, ANXA6, SPRR1B, C7, NAXE, VIM, BNC2, CLU, APOA2, CTSB, RNASE7, KRT73, NDUFC1, PRDX1, G6PD, KRT10, KIFAP3, FGA, KRT86, KRT1, PC, MAP9, LYRM7, FBLN1, FRMPD1, PNP, JCHAIN, CTSD, ANXA2, KRT9, R3HCC1L, ACAA2, DPP8, FGFBP2, PRSS3, PIGR, PIP, LPA, KRT2, ABCA1, LBP, GBF1, MDH2, ECM1, ATP5F1A, PSMA1, ALDOA
Column: 41467_2025_67910_MOESM6_ESM.xlsx-Supplementary_Data_4-Unnamed_1; 41467_2025_67910_MOESM6_ESM.xlsx-Supplementary_Data_4-Unnamed_15

Paper: PMC12859096
